Source: Rummagene, which extracts columns of genes from supplementary tables. Genes are given as human symbols even where the study used another organism, and not in the table's order.

Genes (21): SNRPN FMR1 NRXN1 ATP10A MECP2 NRP2 CADPS2 HOXA1 CNTNAP2 SHANK2 RELN SLC6A4 IMMP2L GABRB3 SHANK3 SYNGAP1 UBE3A WNT2 EFHC2 DLX5 FOXP2
Column: jcnsd-4-2012-027.nxml--Symbol
Caption: novel candidate loci.6 The following chromosomal regions and candidate genes are considered important (See **Table 1**)  Susceptibility genes of autistic spectrum disorder in this reviewGABRB3UBE3AATP10CSNRPNDLX5RELNCADPS2FOXP2IMMP2LWNT2HOXA1EFHC2FMR1MECP2NLGNNRXN1CNTNAP2SHANK3SHANK2NRP2SYNGAP1GLUR6/GRIK2SLC6A4

Paper: PMC3619552
